Source: Rummagene, which extracts columns of genes from supplementary tables. Genes are given as human symbols even where the study used another organism, and not in the table's order.

Genes (8): BIRC3, TP53, ATM, NOTCH1, MYD88, SF3B1, FBXW7, XPO1
Column: 41375_2020_714_MOESM1_ESM.docx-1-Gen
Caption: features of the CLL patients used in the study are summarized in Supplementary Table **S1**  Supplemental Material

Paper: PMC7266745
